Paper: PMC11476213
Source: Rummagene, which extracts columns of genes from supplementary tables. Genes are given as human symbols even where the study used another organism, and not in the table's order.

Column: CCADD-20-1087.nxml-Table_2-Gene_Names
Genes (24): PPIA, KDR, BACE1, AMY1A, NR1H2, CFB, BCHE, HSP90AA1, CYP19A1, MAPK10, CTSD, GSTP1, AR, PDE4D, PGR, FAP, ESRRG, PIK3CG, LGALS7B, EGFR, FKBP1A, CA2, GSR, DDX6

Column: CCADD-20-1087.nxml-Table_2-Gene_Names_1
Genes (24): F2, CASP3, ALB, LGALS7, PDE4B, MAPK8, ESR2, IMPA1, STS, ESR1, APOA2, KIF11, TTR, PLAU, MAPK14, ITGAL, SHBG, AKR1B1, F10, RTN4R, MAPK1, MMP3, CHEK1, MAOB

Column: CCADD-20-1087.nxml-Table_2-Gene_Names_2
Genes (23): ANXA5, SULT2A1, THRB, WAS, CASP7, FGFR1, PTPN1, MIF, RORA, SRC, CDK6, KIF5B, BRAF, PPARG, SELP, RXRA, NR3C2, EPHB4, AMY1C, CALM1, NR1I3, AMY1B, IGF1R

Column: CCADD-20-1087.nxml-Table_3-Targets
Genes (9): HSP90AA1, CASP3, ALB, SRC, MAPK1, MAPK8, EGFR, ANXA5, ESR1
